Paper: PMC7111521 (part 1 of 4)
Gene lists read by software from the paper's tables and supplementary files (Rummagene). Names were converted to human gene symbols, whatever the organism studied; row order is not kept.

Column: supp_gr.255463.119_Supplemental_Table_S6_microarray_new.xlsx-Microarray_analysis_in_ReNcell-Gene_Symbol
Caption: Supplemental Material
Genes (168): ABHD10, AFG2A, AGPAT5, AKR1A1, AMN1, ANAPC7, ANKRD13A, ANXA6, AOPEP, AOX1, APAF1, APPL1, ARL8B, ASB4, ASB7, ATPAF1, ATXN7L3B, BEST1, C21orf91, C5orf24, CCDC91, CDC23, CEP85, CHIC1, CKAP5, COMMD4, COMMD9, COQ10A, COQ10B, CORO1C, CPD, CPEB1, DCAF16, DCAF8, DCTN4, DDX42, DGKH, DHFR, DNAJC27, DPH5, EMB, EMC3, ERBB3, ERCC8, F8, FAM220A, FAM8A1, FAXC, FBXO36, FGF9, FGFR1OP2, FRMD5, GLCE, GLT8D1, GNPDA2, GPAT3, HCCS, HDGFL3, HLCS, HMG20A, HNRNPA3, HSD11B1, HTR5A, KAT14, KRAS, LANCL1, LDHA, LIN52, LIPA, LRRC40, LSM11, MAD2L1BP, MASTL, MBD2, MCAM, MEAF6, MED27, METAP1, MRPL11, MTMR6, MTRR, MYL6, NBAS, NEMF, NLGN1, NR3C1, OPALIN, OSBPL9, PAFAH1B2, PDE8A, PECR, PFDN1, PIN4, PLD5, POC1B, POLR2C, POLR2G, PRDM5, PRIM2, PRTFDC1, PTP4A2, PYM1, RAB11A, RAB3GAP1, RABEP1, RAP2A, RCAN3, REEP5, RFC1, RHO, RLIM, RO60, RORB, RPE, RPL22, RPS11, RSPO2, RSPO3, SAXO6, SCRN1, SEC14L5, SEL1L, SEPTIN6, SLC38A1, SLC4A8, SLK, SNRNP25, SRPK2, SSR1, ST3GAL5, STAG1, STXBP5L, SUMO1, SYNJ2, TCEANC2, TIMM23, TMED7, TOMM20, TRAM1, TWF1, UBA6, USP45, UTP11, UTS2B, VAPB, VIP, VLDLR, VXN, WDPCP, WDR47, XPO4, XRCC5, YME1L1, YPEL5, ZBED8, ZC2HC1C, ZFP90, ZNF124, ZNF24, ZNF268, ZNF3, ZNF33A, ZNF510, ZNF627, ZNF791, ZNF81, ZYG11B, ZZZ3

Column: supp_gr.255463.119_Supplemental_Table_S7_material_new.xlsx-Primer-Primer_sequences_used_for_real-time_qPCR_assay
Caption: Supplemental Material
Genes (15): ARID1A, CCDC91, FER, FN1, GAPDH, HSD11B1, NLGN1, PECR, RLIM, STAG1, TOMM20, UBA6, USP45, VIP, VLDLR

Column: supp_gr.255463.119_Supplemental_Table_S4_targets_of_58miRNAs_new.xlsx-21novel_miRNAs_vs_targets-Gene_Symbol
Caption: Supplemental Material
Genes (1455): ABCC5, ABCC9, ABHD2, ABL2, ABRAXAS2, ACAP2, ACBD3, ACOX1, ACSL1, ACVR2A, ADAM10, ADAM12, ADAM19, ADAM22, ADAMTS5, ADAMTS6, ADAMTSL1, ADAMTSL3, ADARB1, ADARB2, ADCYAP1, ADD3, ADGRG2, ADGRG6, ADGRL1, ADO, AFF1, AFF4, AFG2A, AGBL3, AGFG1, AGPAT3, AGPAT5, AHCTF1, AHCYL1, AIDA, AKAP13, AKAP6, AKAP9, AKIRIN1, ALDH3A2, ALKBH8, AMIGO1, AMMECR1, AMOT, AMOTL1, ANKIB1, ANKRD12, ANKRD13A, ANKRD13C, ANKRD17, ANKRD28, ANKRD44, ANKRD45, ANO3, ANP32E, ANTXR1, AP3B2, APBB2, APC, APLF, APLP2, APPBP2, APPL1, ARCN1, ARF4, ARFGEF1, ARFGEF3, ARHGAP24, ARHGAP5, ARHGAP6, ARHGEF3, ARHGEF33, ARHGEF40, ARID1A, ARID5B, ARIH1, ARK2N, ARL4A, ARL5B, ARMCX2, ARMCX3, ASAP2, ASB4, ASB7, ASCC3, ASH1L, ASIC1, ASTN1, ASXL2, ATAD2B, ATE1, ATG2B, ATL2, ATOSA, ATP2B1, ATP2B3, ATP6V1A, ATP8A1, ATRX, ATXN2, ATXN3, ATXN7, B4GALT6, BACH2, BAG4, BAIAP2L1, BAK1, BASP1, BBX, BCAT1, BCL11A, BCL11B, BCL2L11, BCL2L2, BCLAF1, BEGAIN, BHLHE41, BICD2, BICDL1, BIRC6, BLTP3A, BMP2K, BMPR2, BNIP3L, BOD1L1, BPNT2, BRPF3, BRWD1, BRWD3, BTBD3, BTG1, BTN2A1, BTRC, C10orf90, C11orf58, C1orf115, C1orf52, C21orf91, C3orf38, C3orf70, C4orf33, C5AR1, C5orf22, C6orf89, C9orf40, CA10, CACNB1, CACNB4, CACNG2, CADM1, CADM2, CALN1, CAMK1D, CAMK2G, CAMSAP2, CAMTA1, CAP2, CAPN2, CARMIL1, CASK, CASZ1, CAV2, CAVIN2, CBFB, CBLL1, CCDC117, CCDC126, CCDC14, CCDC141, CCDC148, CCDC85C, CCDC88A, CD109, CD164, CD2AP, CD34, CD47, CD81, CDC25A, CDC42EP1, CDC42SE2, CDC50A, CDCA7L, CDCP1, CDH2, CDH5, CDH8, CDK13, CDK17, CDK19, CDK6, CDKN1B, CDON, CDYL, CECR2, CELF2, CELF4, CELSR2, CEP41, CEP85L, CERK, CERKL, CERS6, CERT1, CFAP97, CHD1, CHD2, CHD6, CHIC1, CHL1, CHM, CHMP5, CHMP7, CHST3, CHSY1, CILK1, CISD2, CIT, CLCN3, CLCN6, CLDN12, CLEC16A, CLVS2, CMIP, CMKLR1, CNDP1, CNNM3, CNNM4, CNOT2, CNOT6L, CNR1, CNTN1, CNTNAP1, CNTNAP4, COL12A1, COL1A2, COL4A5, COL5A2, COMT, CORO2B, CPD, CPEB3, CPEB4, CPM, CPNE8, CPSF6, CPSF7, CPXM2, CREBL2, CREBRF, CREBZF, CREG1, CREG2, CRELD1, CREM, CROT, CSF2RB, CSGALNACT1, CSGALNACT2, CSMD3, CSNK1G3, CSNK2A1, CTDSPL2, CTNND2, CTTNBP2NL, CUL2, CUL3, CUL5, CXADR, CYB5R4, CYBRD1, CYP4V2, CYYR1, DAAM1, DACT3, DAZAP1, DCAF12, DCAF6, DCBLD2, DCC, DCDC2, DCDC2B, DCLRE1C, DCP2, DCUN1D4, DCX, DEDD, DEK, DENND1A, DENND1B, DENND4A, DENND4C, DENND5B, DESI1, DESI2, DGAT2, DHX33, DIAPH2, DICER1, DIP2B, DIP2C, DIRAS2, DIXDC1, DLG2, DLG3, DLGAP1, DLX5, DNAAF2, DNAJB5, DNAJC13, DNAJC27, DNAJC6, DNAL1, DNHD1, DNMT3A, DNMT3B, DPF2, DPY19L1, DPY19L3, DPY19L4, DTWD2, DUS1L, DUSP6, DYNLL1, DYRK1A, EBF1, EBF3, ECE1, EDA, EDEM1, EDIL3, EDNRB, EFCAB14, EGLN1, EGR2, EGR4, EIF2AK3, EIF2S1, EIF3A, EIF3J, EIF4A2, EIF4B, EIF4EBP2, EIF5A2, ELAVL1, ELMOD1, ELOVL5, ELP2, EMC1, ENC1, ENOPH1, ENPEP, ENPP5, EP300, EPB41L1, EPHA4, EPHA5, EPHA6, EPHA7, EPHB1, EPM2AIP1, EPS8, ERBB4, ESR1, ESRRG, ETF1, ETNK1, ETS1, ETV3, ETV6, EXD2, EXOC5, EXOG, EYA2, EYA3, EYA4, EZR, FAF2, FAIM2, FAM110C, FAM117B, FAM131B, FAM167A, FAM177A1, FAM185A, FAM199X, FAM20B, FAM234B, FAM3C, FAM53A, FAM78A, FANCC, FANCI, FAR1, FAS, FAT4, FBXL16, FBXL2, FBXL4, FBXL7, FBXO11, FBXO21, FBXO28, FBXO45, FBXW7, FCHO2, FCHSD2, FERMT2, FGF1, FGF9, FGFR2, FHL2, FKTN, FLT1, FLYWCH1, FMR1, FN1, FNDC3A, FNDC3B, FNIP1, FOXM1, FOXN3, FOXO3, FREM1, FRMD5, FRS2, FRY, FSD1L, FUBP1, FUT9, FXR1, FXYD6, FYB2, FZD3, FZD7, G2E3, G3BP2, GAB1, GABARAPL1, GABPA, GABPB1, GABRA1, GABRB3, GABRG1, GALNT18, GALNT3, GALNT7, GAN, GAREM1, GBP2, GCC1, GCFC2, GCNT1, GDA, GDF9, GFAP, GFPT1, GGA2, GIGYF1, GLCE, GLTP, GLUD1, GLYR1, GNA13, GNAI2, GNAI3, GNB1, GNG12, GNPTAB, GNS, GOLGA5, GOLGA7, GOLM1, GORAB, GOSR1, GPBP1, GPD2, GPM6A, GPR132, GPR158, GPR160, GPR161, GPR45, GPR55, GPR63, GPR83, GRAMD1B, GRAMD2A, GRB10, GREM2, GRHL1, GRIK2, GSKIP, GTPBP10, GXYLT1, HAPLN1, HAPLN3, HAPSTR1, HAUS2, HAUS6, HDHD2, HECTD2, HELZ, HERC1, HERC3, HERPUD2, HEY2, HHIP, HIC2, HIPK1, HIPK2, HIPK3, HIVEP1, HLF, HMCN1, HMGB2, HNRNPA3, HOOK1, HPCAL4, HTR2C, HTT, HYCC2, IDE, IDS, IGFBP5, IKBKB, IL10RA, IL13RA1, IL17RD, IL1R1, ILDR2, IMPACT, INHBB, INSIG1, INTS7, IPO8, IRAG1, IRF2BP2, ITCH, ITGA3, ITGA6, ITGA9, ITGAV, ITGB8, ITGBL1, ITM2B, ITPR2, ITPR3, JADE1, JADE2, JADE3, JAK3, JAKMIP3, JMY, KALRN, KANSL1L, KAT6A, KBTBD8, KCNA4, KCNB1, KCNIP3, KCNK2, KCNQ3, KCNT1, KCNT2, KCTD16, KCTD9, KDM4C, KDM5A, KDM6A, KIAA0319L, KIAA0825, KIAA1328, KIF13A, KIF16B, KIF1B, KIF21B, KIF5B, KIT, KLF11, KLF12, KLF15, KLF3, KLHDC10, KLHL14, KLHL24, KLHL28, KLHL29, KLHL3, KLHL5, KLHL9, KMT2A, KPNA3, KPNA6, KRAS, KREMEN1, KRIT1, L3MBTL3, LACC1, LANCL1, LARP4, LARP4B, LASP1, LATS1, LCOR, LEF1, LETM1, LGR4, LHFPL6, LHX2, LHX4, LIN28A, LIN28B, LIN54, LIN7C, LITAF, LMBR1, LMO3, LOX, LPIN1, LPL, LPP, LRCH1, LRCH2, LRP12, LRP2, LRP8, LRRC1, LRRC55, LRRC58, LRRC8B, LSAMP, LSM12, LTN1, LUZP1, LYSMD3, LZTS2, LZTS3, MACC1, MACIR, MAF, MAGI3, MAGT1, MAML2, MAN1A2, MAN2A1, MAP1B, MAP2K7, MAP3K1, MAP3K4, MAP3K5, MAP3K7CL, MAP3K9, MAP4K5, MAPK1, MAPK10, MARCHF1, MARCHF4, MARCHF5, MARCHF8, MARK1, MARK4, MAST4, MATR3, MBNL1, MBNL3, MBTD1, MCFD2, MCMDC2, MCTP2, MCU, MDGA1, MDGA2, ME2, MED13, MED14, MED17, MEGF10, MEGF9, MEIS2, MERTK, MEST, MEX3A, MFAP3, MIA3, MICU3, MIDN, MIER3, MINDY2, MKNK1, MLLT3, MME, MMP16, MNT, MORC3, MPDZ, MPRIP, MRAP2, MRAS, MRPL17, MSI2, MSL2, MTMR12, MTMR6, MTMR7, MTURN, MTUS1, MYBL1, MYLIP, MYLK, MYO10, MYO15A, MYO1C, MYO6, MYRF, MYRIP, MYSM1, N4BP2, NAA25, NAA30, NAALADL2, NADK2, NANOS1, NAP1L1, NAV2, NAV3, NCAN, NCBP1, NCKAP5, NCOA3, NDRG3, NDST3, NDUFV3, NECAB1, NECAP1, NEDD4, NEDD4L, NEK9, NEMP1, NEO1, NEUROD6, NFASC, NFATC3, NFIA, NFIB, NFIC, NFIX, NFKBIZ, NFXL1, NFYA, NFYB, NGFR, NHS, NID2, NIN, NLK, NMD3, NOVA1, NPAS2, NPL, NPR3, NPY1R, NR3C1, NR4A3, NRAS, NRBP2, NRIP1, NRP1, NRXN1, NSD2, NSFL1C, NT5DC1, NUBPL, NUFIP2, NUP153, NUP50, NXPE3, NXPH1, OARD1, OGT, OLFM3, OLFML2A, OPA1, ORMDL3, OSBP, OSBPL9, OTOF, OTUD4, OXSR1, PABPC4L, PAFAH1B1, PAFAH1B2, PAG1, PAIP1, PAIP2, PAM, PANK3, PAPPA, PARD3B, PARP1, PATJ, PATL1, PAX7, PCDH17, PCDH18, PCDH19, PCDH7, PCDH8, PCDH9, PCDHGA1, PCM1, PCMTD1, PCNX1, PCSK2, PCSK5, PCTP, PDCD6IP, PDE1B, PDE4D, PDE5A, PDE7A, PDGFRA, PDS5B, PEAK1, PELI1, PELI2, PEX13, PEX5L, PGM2L1, PGRMC2, PHACTR4, PHC3, PHF20, PHF6, PHIP, PHLPP1, PHTF2, PI4K2B, PICALM, PIEZO2, PIK3C2A, PIK3R1, PIM3, PIP5K1A, PIP5K1B, PITPNC1, PITPNM2, PKDCC, PKN2, PKNOX1, PKP4, PLA2G5, PLAGL1, PLAGL2, PLCB1, PLCB3, PLEKHA8, PLPP3, PLXDC2, PLXNA2, PLXNC1, PMEPA1, PNRC1, POC1B, PODXL, POGLUT3, POGZ, POLDIP2, PON2, POU2F2, PPARG, PPCDC, PPFIA1, PPIL1, PPIL6, PPIP5K1, PPM1A, PPM1L, PPP1CB, PPP1R3B, PPP1R9A, PPP2R2A, PPP2R5A, PPP2R5E, PPP3CA, PPP3R1, PPP4R3A, PPP6C, PPT1, PRG4, PRICKLE2, PRKAA1, PRKAR2A, PRKCA, PRLR, PROX1, PRP4K, PRPF40A, PRSS35, PRTG, PSD2, PSMD7, PSME3, PSME4, PTAR1, PTBP1, PTBP3, PTER, PTGFRN, PTGR3, PTGS2, PTP4A1, PTPN11, PTPN12, PTPN3, PTPN9, PTPRA, PTPRB, PTPRE, PTPRF, PTPRT, PTPRZ1, PURA, PWP1, PWWP2A, QRFPR, QSOX2, RAB10, RAB11B, RAB11FIP4, RAB14, RAB1A, RAB21, RAB27B, RAB31, RAB39B, RAB3GAP2, RAB5B, RAB6A, RAB6B, RAB8B, RABEP1, RABGAP1L, RAG1, RALA, RALBP1, RALGAPA1, RALGPS2, RANBP9, RAP1A, RAP2A, RAPGEF4, RAPGEF5, RAPH1, RASGEF1A, RASSF3, RAVER2, RB1, RBAK, RBFOX1, RBM18, RBM20, RBM24, RBM28, RBM47, RBMS1, RBMS3, RCE1, RDH12, RDX, REEP3, RELN, RET, RETREG3, RFFL, RFX3, RFX5, RFX7, RGL1, RGS6, RHEB, RHOBTB3, RHOQ, RIC3, RICTOR, RIMBP2, RIMS2, RIMS3, RIOK3, RIPOR2, RIT2, RLIG1, RMND5A, RNF141, RNF150, RNF185, RNF216, RNF41, RNF44, RNF6, RNGTT, RNMT, ROBO1, ROBO2, ROCK1, RORA, RORB, RPRD1A, RPRD2, RPS6KA6, RPS6KB1, RREB1, RRP1B, RSBN1, RSBN1L, RSPO3, RSRC2, RTKN2, RTN1, RTN4RL1, RUFY3, RUNDC3B, RUNX1, RWDD4, SACS, SAE1, SAMD12, SAMD4A, SAMD8, SAMTOR, SAXO2, SBNO1, SCAF11, SCAI, SCAMP4, SCD, SCML4, SCN8A, SDC2, SDK1, SDK2, SEC23A, SEC24A, SEC24B, SEC61A1, SEC62, SEC63, SECISBP2L, SEL1L, SEL1L3, SELENOI, SEMA3A, SEMA3C, SEMA4B, SEMA5A, SEMA6A, SEPTIN11, SEPTIN3, SERP1, SERPINE2, SERTAD2, SERTM1, SETD7, SFMBT1, SFRP2, SGPL1, SGPP1, SGSM1, SH2B3, SH3BGR, SH3BGRL, SH3D19, SH3GLB1, SH3KBP1, SH3PXD2A, SH3RF1, SHANK2, SHC4, SHISA6, SHISA7, SHISA9, SHMT1, SHTN1, SIDT1, SIK2, SIRT1, SIX4, SLAIN2, SLC12A2, SLC12A6, SLC16A7, SLC17A6, SLC18A2, SLC19A3, SLC1A2, SLC22A15, SLC24A2, SLC24A3, SLC24A4, SLC25A25, SLC2A13, SLC30A6, SLC35B4, SLC35F3, SLC35F5, SLC38A1, SLC38A2, SLC39A10, SLC39A6, SLC39A8, SLC39A9, SLC41A1, SLC44A1, SLC46A3, SLC47A1, SLC4A10, SLC4A4, SLC4A8, SLC5A12, SLC60A2, SLC6A1, SLC6A4, SLC7A11, SLC7A6, SLC8A1, SLC8A3, SLCO3A1, SLITRK4, SLMAP, SMAD2, SMAD5, SMARCA1, SMARCA4, SMG1, SMIM14, SMNDC1, SMOC2, SMURF2, SNAP29, SNAP91, SNAPC3, SNPH, SNX13, SNX18, SNX2, SNX27, SNX30, SNX4, SNX6, SOBP, SOCS2, SOCS5, SOCS6, SORCS3, SORT1, SOS1, SP1, SP3, SPAG9, SPARC, SPHKAP, SPICE1, SPIN4, SPIRE1, SPOCK3, SPOP, SPRED2, SPRY2, SPSB1, SPSB4, SPTLC2, SPTSSB, SQLE, SREK1IP1, SRP19, SRPK2, SRPRA, SRSF11, SRSF6, SS18, SSH2, SSPN, ST18, ST3GAL1, ST6GAL1, STAM, STAM2, STARD13, STAT3, STAU1, STEAP2, STK17B, STK39, STRBP, STRN3, STX12, STX17, STX6, STXBP3, STXBP5, STXBP5L, STXBP6, SUCO, SUMO3, SUN1, SUN2, SYBU, SYDE2, SYNCRIP, SYNE1, SYNPO2L, SYT11, SYT4, SYVN1, TACC1, TAF11, TAF12, TAF1B, TAOK1, TATDN3, TBC1D8B, TBL1XR1, TBX18, TCEAL7, TCEAL8, TCF12, TENM1, TET1, TET3, TEX2, TFAM, TFDP2, TFRC, TGFBR2, TGIF1, THBS1, THRB, THSD7A, TIAM1, TK2, TLE3, TLL2, TLNRD1, TLR3, TM9SF3, TM9SF4, TMCC1, TMCC2, TMCC3, TMEM106B, TMEM131, TMEM132E, TMEM135, TMEM150C, TMEM161B, TMEM168, TMEM170B, TMEM178B, TMEM184B, TMEM229A, TMEM242, TMEM245, TMEM25, TMEM33, TMEM41B, TMEM47, TMEM65, TMEM70, TMEM87A, TMEM87B, TMPO, TMTC1, TMX1, TMX4, TNC, TNFRSF1B, TNIK, TNK2, TNKS, TNKS2, TNRC6A, TNRC6C, TOB2, TOMM40L, TOR1AIP1, TOX, TPD52, TPPP, TRAK2, TRAPPC8, TRHDE, TRIB1, TRIM23, TRIM8, TRIM9, TRIQK, TRPC3, TRPM7, TRPS1, TRUB1, TSHR, TSLIG3A, TSPAN7, TSPAN9, TTC14, TTC39C, TTPA, TUB, TYRO3, UBA6, UBASH3B, UBE2B, UBE2D1, UBE2D3, UBE2E3, UBE2H, UBE2Q2, UBE2QL1, UBN1, UBQLN2, UBR1, UBR3, UBXN2B, UHMK1, ULK2, UNC5C, UNC80, USB1, USP15, USP16, USP2, USP24, USP32, USP34, USP37, USP38, USP42, USP45, USP6NL, USP9X, UTRN, VAMP7, VANGL1, VAPA, VAPB, VASH1, VAT1, VDAC3, VEGFA, VEZF1, VGF, VGLL4, VLDLR, VOPP1, VPS13C, VPS26B, VPS37B, VPS39, VPS4B, WAPL, WASF1, WASF3, WASHC5, WASL, WDR35, WDR47, WDR7, WEE1, WIPI2, WNT2B, WWC3, XBP1, XPO5, XRCC3, XRCC4, XRN1, YIPF4, YIPF6, YOD1, YPEL1, YPEL2, YTHDF3, YWHAG, YWHAQ, YY1, ZBTB1, ZBTB11, ZBTB18, ZBTB38, ZBTB41, ZBTB43, ZBTB44, ZBTB47, ZBTB6, ZC3H12C, ZC3H6, ZC3HAV1, ZDHHC21, ZDHHC7, ZDHHC9, ZEB1, ZEB2, ZFC3H1, ZFHX3, ZFP28, ZFP36L1, ZFP62, ZFPM2, ZFX, ZFYVE26, ZHX1, ZHX2, ZKSCAN1, ZKSCAN5, ZKSCAN8, ZMAT3, ZMYM2, ZMYND11, ZMYND8, ZNF117, ZNF135, ZNF138, ZNF148, ZNF181, ZNF195, ZNF254, ZNF268, ZNF28, ZNF302, ZNF322, ZNF346, ZNF362, ZNF367, ZNF385B, ZNF423, ZNF493, ZNF516, ZNF518B, ZNF586, ZNF606, ZNF624, ZNF638, ZNF644, ZNF652, ZNF655, ZNF697, ZNF704, ZNF711, ZNF763, ZNF770, ZNF777, ZSCAN29, ZSWIM5, ZSWIM6

Column: supp_gr.255463.119_Supplemental_Table_S4_targets_of_58miRNAs_new.xlsx-21novel_miRNAs_vs_targets-ENSG_ID
Caption: Supplemental Material
Genes (1455): ABCC5, ABCC9, ABHD2, ABL2, ABRAXAS2, ACAP2, ACBD3, ACOX1, ACSL1, ACVR2A, ADAM10, ADAM12, ADAM19, ADAM22, ADAMTS5, ADAMTS6, ADAMTSL1, ADAMTSL3, ADARB1, ADARB2, ADCYAP1, ADD3, ADGRG2, ADGRG6, ADGRL1, ADO, AFF1, AFF4, AFG2A, AGBL3, AGFG1, AGPAT3, AGPAT5, AHCTF1, AHCYL1, AIDA, AKAP13, AKAP6, AKAP9, AKIRIN1, ALDH3A2, ALKBH8, AMIGO1, AMMECR1, AMOT, AMOTL1, ANKIB1, ANKRD12, ANKRD13A, ANKRD13C, ANKRD17, ANKRD28, ANKRD44, ANKRD45, ANO3, ANP32E, ANTXR1, AP3B2, APBB2, APC, APLF, APLP2, APPBP2, APPL1, ARCN1, ARF4, ARFGEF1, ARFGEF3, ARHGAP24, ARHGAP5, ARHGAP6, ARHGEF3, ARHGEF33, ARHGEF40, ARID1A, ARID5B, ARIH1, ARK2N, ARL4A, ARL5B, ARMCX2, ARMCX3, ASAP2, ASB4, ASB7, ASCC3, ASH1L, ASIC1, ASTN1, ASXL2, ATAD2B, ATE1, ATG2B, ATL2, ATOSA, ATP2B1, ATP2B3, ATP6V1A, ATP8A1, ATRX, ATXN2, ATXN3, ATXN7, B4GALT6, BACH2, BAG4, BAIAP2L1, BAK1, BASP1, BBX, BCAT1, BCL11A, BCL11B, BCL2L11, BCL2L2, BCLAF1, BEGAIN, BHLHE41, BICD2, BICDL1, BIRC6, BLTP3A, BMP2K, BMPR2, BNIP3L, BOD1L1, BPNT2, BRPF3, BRWD1, BRWD3, BTBD3, BTG1, BTN2A1, BTRC, C10orf90, C11orf58, C1orf115, C1orf52, C21orf91, C3orf38, C3orf70, C4orf33, C5AR1, C5orf22, C6orf89, C9orf40, CA10, CACNB1, CACNB4, CACNG2, CADM1, CADM2, CALN1, CAMK1D, CAMK2G, CAMSAP2, CAMTA1, CAP2, CAPN2, CARMIL1, CASK, CASZ1, CAV2, CAVIN2, CBFB, CBLL1, CCDC117, CCDC126, CCDC14, CCDC141, CCDC148, CCDC85C, CCDC88A, CD109, CD164, CD2AP, CD34, CD47, CD81, CDC25A, CDC42EP1, CDC42SE2, CDC50A, CDCA7L, CDCP1, CDH2, CDH5, CDH8, CDK13, CDK17, CDK19, CDK6, CDKN1B, CDON, CDYL, CECR2, CELF2, CELF4, CELSR2, CEP41, CEP85L, CERK, CERKL, CERS6, CERT1, CFAP97, CHD1, CHD2, CHD6, CHIC1, CHL1, CHM, CHMP5, CHMP7, CHST3, CHSY1, CILK1, CISD2, CIT, CLCN3, CLCN6, CLDN12, CLEC16A, CLVS2, CMIP, CMKLR1, CNDP1, CNNM3, CNNM4, CNOT2, CNOT6L, CNR1, CNTN1, CNTNAP1, CNTNAP4, COL12A1, COL1A2, COL4A5, COL5A2, COMT, CORO2B, CPD, CPEB3, CPEB4, CPM, CPNE8, CPSF6, CPSF7, CPXM2, CREBL2, CREBRF, CREBZF, CREG1, CREG2, CRELD1, CREM, CROT, CSF2RB, CSGALNACT1, CSGALNACT2, CSMD3, CSNK1G3, CSNK2A1, CTDSPL2, CTNND2, CTTNBP2NL, CUL2, CUL3, CUL5, CXADR, CYB5R4, CYBRD1, CYP4V2, CYYR1, DAAM1, DACT3, DAZAP1, DCAF12, DCAF6, DCBLD2, DCC, DCDC2, DCDC2B, DCLRE1C, DCP2, DCUN1D4, DCX, DEDD, DEK, DENND1A, DENND1B, DENND4A, DENND4C, DENND5B, DESI1, DESI2, DGAT2, DHX33, DIAPH2, DICER1, DIP2B, DIP2C, DIRAS2, DIXDC1, DLG2, DLG3, DLGAP1, DLX5, DNAAF2, DNAJB5, DNAJC13, DNAJC27, DNAJC6, DNAL1, DNHD1, DNMT3A, DNMT3B, DPF2, DPY19L1, DPY19L3, DPY19L4, DTWD2, DUS1L, DUSP6, DYNLL1, DYRK1A, EBF1, EBF3, ECE1, EDA, EDEM1, EDIL3, EDNRB, EFCAB14, EGLN1, EGR2, EGR4, EIF2AK3, EIF2S1, EIF3A, EIF3J, EIF4A2, EIF4B, EIF4EBP2, EIF5A2, ELAVL1, ELMOD1, ELOVL5, ELP2, EMC1, ENC1, ENOPH1, ENPEP, ENPP5, EP300, EPB41L1, EPHA4, EPHA5, EPHA6, EPHA7, EPHB1, EPM2AIP1, EPS8, ERBB4, ESR1, ESRRG, ETF1, ETNK1, ETS1, ETV3, ETV6, EXD2, EXOC5, EXOG, EYA2, EYA3, EYA4, EZR, FAF2, FAIM2, FAM110C, FAM117B, FAM131B, FAM167A, FAM177A1, FAM185A, FAM199X, FAM20B, FAM234B, FAM3C, FAM53A, FAM78A, FANCC, FANCI, FAR1, FAS, FAT4, FBXL16, FBXL2, FBXL4, FBXL7, FBXO11, FBXO21, FBXO28, FBXO45, FBXW7, FCHO2, FCHSD2, FERMT2, FGF1, FGF9, FGFR2, FHL2, FKTN, FLT1, FLYWCH1, FMR1, FN1, FNDC3A, FNDC3B, FNIP1, FOXM1, FOXN3, FOXO3, FREM1, FRMD5, FRS2, FRY, FSD1L, FUBP1, FUT9, FXR1, FXYD6, FYB2, FZD3, FZD7, G2E3, G3BP2, GAB1, GABARAPL1, GABPA, GABPB1, GABRA1, GABRB3, GABRG1, GALNT18, GALNT3, GALNT7, GAN, GAREM1, GBP2, GCC1, GCFC2, GCNT1, GDA, GDF9, GFAP, GFPT1, GGA2, GIGYF1, GLCE, GLTP, GLUD1, GLYR1, GNA13, GNAI2, GNAI3, GNB1, GNG12, GNPTAB, GNS, GOLGA5, GOLGA7, GOLM1, GORAB, GOSR1, GPBP1, GPD2, GPM6A, GPR132, GPR158, GPR160, GPR161, GPR45, GPR55, GPR63, GPR83, GRAMD1B, GRAMD2A, GRB10, GREM2, GRHL1, GRIK2, GSKIP, GTPBP10, GXYLT1, HAPLN1, HAPLN3, HAPSTR1, HAUS2, HAUS6, HDHD2, HECTD2, HELZ, HERC1, HERC3, HERPUD2, HEY2, HHIP, HIC2, HIPK1, HIPK2, HIPK3, HIVEP1, HLF, HMCN1, HMGB2, HNRNPA3, HOOK1, HPCAL4, HTR2C, HTT, HYCC2, IDE, IDS, IFT70B, IGFBP5, IKBKB, IL10RA, IL13RA1, IL17RD, IL1R1, ILDR2, IMPACT, INHBB, INSIG1, INTS7, IPO8, IRAG1, IRF2BP2, ITCH, ITGA3, ITGA6, ITGA9, ITGAV, ITGB8, ITGBL1, ITM2B, ITPR2, ITPR3, JADE1, JADE2, JADE3, JAK3, JAKMIP3, JMY, KALRN, KANSL1L, KAT6A, KBTBD8, KCNA4, KCNB1, KCNIP3, KCNK2, KCNQ3, KCNT1, KCNT2, KCTD16, KCTD9, KDM4C, KDM5A, KDM6A, KIAA0319L, KIAA0825, KIAA1328, KIF13A, KIF16B, KIF1B, KIF21B, KIF5B, KIT, KLF11, KLF12, KLF15, KLF3, KLHDC10, KLHL14, KLHL24, KLHL28, KLHL29, KLHL3, KLHL5, KLHL9, KMT2A, KPNA3, KPNA6, KRAS, KREMEN1, KRIT1, L3MBTL3, LACC1, LANCL1, LARP4, LARP4B, LASP1, LATS1, LCOR, LEF1, LETM1, LGR4, LHFPL6, LHX2, LHX4, LIN28A, LIN28B, LIN54, LIN7C, LITAF, LMBR1, LMO3, LOX, LPIN1, LPL, LPP, LRCH1, LRCH2, LRP12, LRP2, LRP8, LRRC1, LRRC55, LRRC58, LRRC8B, LSAMP, LSM12, LTN1, LUZP1, LYSMD3, LZTS2, LZTS3, MACC1, MACIR, MAF, MAGI3, MAGT1, MAML2, MAN1A2, MAN2A1, MAP1B, MAP2K7, MAP3K1, MAP3K4, MAP3K5, MAP3K7CL, MAP3K9, MAP4K5, MAPK1, MAPK10, MARCHF1, MARCHF4, MARCHF5, MARCHF8, MARK1, MARK4, MAST4, MATR3, MBNL1, MBNL3, MBTD1, MCFD2, MCMDC2, MCTP2, MCU, MDGA1, MDGA2, ME2, MED13, MED14, MED17, MEGF10, MEGF9, MEIS2, MERTK, MEST, MEX3A, MFAP3, MIA3, MICU3, MIDN, MIER3, MINDY2, MKNK1, MLLT3, MME, MMP16, MNT, MORC3, MPDZ, MPRIP, MRAP2, MRAS, MRPL17, MSI2, MSL2, MTMR12, MTMR6, MTMR7, MTURN, MTUS1, MYBL1, MYLIP, MYLK, MYO10, MYO15A, MYO1C, MYO6, MYRF, MYRIP, MYSM1, N4BP2, NAA25, NAA30, NAALADL2, NADK2, NANOS1, NAP1L1, NAV2, NAV3, NCAN, NCBP1, NCKAP5, NCOA3, NDRG3, NDST3, NDUFV3, NECAB1, NECAP1, NEDD4, NEDD4L, NEK9, NEMP1, NEO1, NEUROD6, NFASC, NFATC3, NFIA, NFIB, NFIC, NFIX, NFKBIZ, NFXL1, NFYA, NFYB, NGFR, NHS, NID2, NIN, NLK, NMD3, NOVA1, NPAS2, NPL, NPR3, NPY1R, NR3C1, NR4A3, NRAS, NRBP2, NRIP1, NRP1, NRXN1, NSD2, NSFL1C, NT5DC1, NUBPL, NUFIP2, NUP153, NUP50, NXPE3, NXPH1, OARD1, OGT, OLFM3, OLFML2A, OPA1, ORMDL3, OSBP, OSBPL9, OTOF, OTUD4, OXSR1, PABPC4L, PAFAH1B1, PAFAH1B2, PAG1, PAIP1, PAIP2, PAM, PANK3, PAPPA, PARD3B, PARP1, PATJ, PATL1, PAX7, PCDH17, PCDH18, PCDH19, PCDH7, PCDH8, PCDH9, PCDHGA1, PCM1, PCMTD1, PCNX1, PCSK2, PCSK5, PCTP, PDCD6IP, PDE1B, PDE4D, PDE5A, PDE7A, PDGFRA, PDS5B, PEAK1, PELI1, PELI2, PEX13, PEX5L, PGM2L1, PGRMC2, PHACTR4, PHC3, PHF20, PHF6, PHIP, PHLPP1, PHTF2, PI4K2B, PICALM, PIEZO2, PIK3C2A, PIK3R1, PIM3, PIP5K1A, PIP5K1B, PITPNC1, PITPNM2, PKDCC, PKN2, PKNOX1, PKP4, PLA2G5, PLAGL1, PLAGL2, PLCB1, PLCB3, PLEKHA8, PLPP3, PLXDC2, PLXNA2, PLXNC1, PMEPA1, PNRC1, POC1B, PODXL, POGLUT3, POGZ, POLDIP2, PON2, POU2F2, PPARG, PPCDC, PPFIA1, PPIL1, PPIL6, PPIP5K1, PPM1A, PPM1L, PPP1CB, PPP1R3B, PPP1R9A, PPP2R2A, PPP2R5A, PPP2R5E, PPP3CA, PPP3R1, PPP4R3A, PPP6C, PPT1, PRG4, PRICKLE2, PRKAA1, PRKAR2A, PRKCA, PRLR, PROX1, PRP4K, PRPF40A, PRSS35, PRTG, PSD2, PSMD7, PSME3, PSME4, PTAR1, PTBP1, PTBP3, PTER, PTGFRN, PTGR3, PTGS2, PTP4A1, PTPN11, PTPN12, PTPN3, PTPN9, PTPRA, PTPRB, PTPRE, PTPRF, PTPRT, PTPRZ1, PURA, PWP1, PWWP2A, QRFPR, QSOX2, RAB10, RAB11B, RAB11FIP4, RAB14, RAB1A, RAB21, RAB27B, RAB31, RAB39B, RAB3GAP2, RAB5B, RAB6A, RAB6B, RAB8B, RABEP1, RABGAP1L, RAG1, RALA, RALBP1, RALGAPA1, RALGPS2, RANBP9, RAP1A, RAP2A, RAPGEF4, RAPGEF5, RAPH1, RASGEF1A, RASSF3, RAVER2, RB1, RBAK, RBFOX1, RBM18, RBM20, RBM24, RBM28, RBM47, RBMS1, RBMS3, RCE1, RDH12, RDX, REEP3, RELN, RET, RETREG3, RFFL, RFX3, RFX5, RFX7, RGL1, RGS6, RHEB, RHOBTB3, RHOQ, RIC3, RICTOR, RIMBP2, RIMS2, RIMS3, RIOK3, RIPOR2, RIT2, RLIG1, RMND5A, RNF141, RNF150, RNF185, RNF216, RNF41, RNF44, RNF6, RNGTT, RNMT, ROBO1, ROBO2, ROCK1, RORA, RORB, RPRD1A, RPRD2, RPS6KA6, RPS6KB1, RREB1, RRP1B, RSBN1, RSBN1L, RSPO3, RSRC2, RTKN2, RTN1, RTN4RL1, RUFY3, RUNDC3B, RUNX1, RWDD4, SACS, SAE1, SAMD12, SAMD4A, SAMD8, SAMTOR, SAXO2, SBNO1, SCAF11, SCAI, SCAMP4, SCD, SCML4, SCN8A, SDC2, SDK1, SDK2, SEC23A, SEC24A, SEC24B, SEC61A1, SEC62, SEC63, SECISBP2L, SEL1L, SEL1L3, SELENOI, SEMA3A, SEMA3C, SEMA4B, SEMA5A, SEMA6A, SEPTIN11, SEPTIN3, SERP1, SERPINE2, SERTAD2, SERTM1, SETD7, SFMBT1, SFRP2, SGPL1, SGPP1, SGSM1, SH2B3, SH3BGR, SH3BGRL, SH3D19, SH3GLB1, SH3KBP1, SH3PXD2A, SH3RF1, SHANK2, SHC4, SHISA6, SHISA7, SHISA9, SHMT1, SHTN1, SIDT1, SIK2, SIRT1, SIX4, SLAIN2, SLC12A2, SLC12A6, SLC16A7, SLC17A6, SLC18A2, SLC19A3, SLC1A2, SLC22A15, SLC24A2, SLC24A3, SLC24A4, SLC25A25, SLC2A13, SLC30A6, SLC35B4, SLC35F3, SLC35F5, SLC38A1, SLC38A2, SLC39A10, SLC39A6, SLC39A8, SLC39A9, SLC41A1, SLC44A1, SLC46A3, SLC47A1, SLC4A10, SLC4A4, SLC4A8, SLC5A12, SLC60A2, SLC6A1, SLC6A4, SLC7A11, SLC7A6, SLC8A1, SLC8A3, SLCO3A1, SLITRK4, SLMAP, SMAD2, SMAD5, SMARCA1, SMARCA4, SMG1, SMIM14, SMNDC1, SMOC2, SMURF2, SNAP29, SNAP91, SNAPC3, SNPH, SNX13, SNX18, SNX2, SNX27, SNX30, SNX4, SNX6, SOBP, SOCS2, SOCS5, SOCS6, SORCS3, SORT1, SOS1, SP1, SP3, SPAG9, SPARC, SPHKAP, SPICE1, SPIN4, SPIRE1, SPOCK3, SPOP, SPRED2, SPRY2, SPSB1, SPSB4, SPTLC2, SPTSSB, SQLE, SREK1IP1, SRP19, SRPK2, SRPRA, SRSF11, SRSF6, SS18, SSH2, SSPN, ST18, ST3GAL1, ST6GAL1, STAM, STAM2, STARD13, STAT3, STAU1, STEAP2, STK17B, STK39, STRBP, STRN3, STX12, STX17, STX6, STXBP3, STXBP5, STXBP5L, STXBP6, SUCO, SUMO3, SUN1, SUN2, SYBU, SYDE2, SYNCRIP, SYNE1, SYNPO2L, SYT11, SYT4, SYVN1, TACC1, TAF11, TAF12, TAF1B, TAOK1, TATDN3, TBC1D8B, TBL1XR1, TBX18, TCEAL7, TCEAL8, TCF12, TENM1, TET1, TET3, TEX2, TFAM, TFDP2, TFRC, TGFBR2, TGIF1, THBS1, THRB, THSD7A, TIAM1, TK2, TLE3, TLL2, TLNRD1, TLR3, TM9SF3, TM9SF4, TMCC1, TMCC2, TMCC3, TMEM106B, TMEM131, TMEM132E, TMEM135, TMEM150C, TMEM161B, TMEM168, TMEM170B, TMEM178B, TMEM184B, TMEM229A, TMEM242, TMEM245, TMEM25, TMEM33, TMEM41B, TMEM47, TMEM65, TMEM70, TMEM87A, TMEM87B, TMPO, TMTC1, TMX1, TMX4, TNC, TNFRSF1B, TNIK, TNK2, TNKS, TNKS2, TNRC6A, TNRC6C, TOB2, TOMM40L, TOR1AIP1, TOX, TPD52, TPPP, TRAK2, TRAPPC8, TRHDE, TRIB1, TRIM23, TRIM8, TRIM9, TRIQK, TRPC3, TRPM7, TRPS1, TRUB1, TSHR, TSLIG3A, TSPAN7, TSPAN9, TTC14, TTC39C, TTPA, TUB, TYRO3, UBA6, UBASH3B, UBE2B, UBE2D1, UBE2D3, UBE2E3, UBE2H, UBE2Q2, UBE2QL1, UBN1, UBQLN2, UBR1, UBR3, UBXN2B, UHMK1, ULK2, UNC5C, UNC80, USB1, USP15, USP16, USP2, USP24, USP32, USP34, USP37, USP38, USP42, USP45, USP6NL, USP9X, UTRN, VAMP7, VANGL1, VAPA, VAPB, VASH1, VAT1, VDAC3, VEGFA, VEZF1, VGF, VGLL4, VLDLR, VOPP1, VPS13C, VPS26B, VPS37B, VPS39, VPS4B, WAPL, WASF1, WASF3, WASHC5, WASL, WDR35, WDR47, WDR7, WEE1, WIPI2, WNT2B, WWC3, XBP1, XPO5, XRCC3, XRCC4, XRN1, YIPF4, YIPF6, YOD1, YPEL1, YPEL2, YTHDF3, YWHAG, YWHAQ, YY1, ZBTB1, ZBTB11, ZBTB18, ZBTB38, ZBTB41, ZBTB43, ZBTB44, ZBTB47, ZBTB6, ZC3H12C, ZC3H6, ZC3HAV1, ZDHHC21, ZDHHC7, ZDHHC9, ZEB1, ZEB2, ZFC3H1, ZFHX3, ZFP28, ZFP36L1, ZFP62, ZFPM2, ZFX, ZFYVE26, ZHX1, ZHX2, ZKSCAN1, ZKSCAN5, ZKSCAN8, ZMAT3, ZMYM2, ZMYND11, ZMYND8, ZNF135, ZNF138, ZNF148, ZNF181, ZNF195, ZNF254, ZNF268, ZNF28, ZNF302, ZNF322, ZNF346, ZNF362, ZNF367, ZNF385B, ZNF423, ZNF493, ZNF516, ZNF518B, ZNF586, ZNF606, ZNF624, ZNF638, ZNF644, ZNF652, ZNF655, ZNF697, ZNF704, ZNF711, ZNF763, ZNF770, ZNF777, ZSCAN29, ZSWIM5, ZSWIM6

Column: supp_gr.255463.119_Supplemental_Table_S5_circRNA-miRNA-mRNA_starBase.xlsx-8170_circRNA-miRNA-mRNA_axes-circRNA_Host_gene_Ensembl_ID; supp_gr.255463.119_Supplemental_Table_S5_circRNA-miRNA-mRNA_starBase.xlsx-8170_circRNA-miRNA-mRNA_axes-circRNA_Host_gens__Gene_Symbol
Caption: Supplemental Material
Genes (41): ADGRB3, ANKHD1-EIF4EBP3, ANKS1B, ARFGEF3, ARID1A, ATE1, ATG5, ATRNL1, BAZ2B, CCDC66, CPSF6, CYP2U1, DCLRE1C, DDX3Y, EIF4G3, ERC1, FAT3, GMPS, GRK4, IDE, KLHL24, KMT2E, MAN1A2, MGA, MLIP, NALCN, NEMF, NRXN1, OGA, PACRGL, PARP8, PHKB, PPP2R2B, PPP4R1, RAB23, SLC4A7, SLC8A1, SUPT3H, VRK1, ZMYND11, ZNF638
